Paper: PMC8212485
Gene lists read by software from the paper's tables and supplementary files (Rummagene). Names were converted to human gene symbols, whatever the organism studied; row order is not kept.

Column: 12864_2021_7712_MOESM4_ESM.xlsx-LUMINAL_cells_LE-Gene_name
Caption: (Fig. 2A), 5672 genes were expressed by all three cell types. A total of 12**3**  Additional file 4: Table S3. List of genes specifically expressed by the three endometrial cell types
Genes (266): GGH, AQP5, UPK1B, PAX8, SYNJ1, SLC16A3, TGFA, SMTNL2, STX11, SART1, VGLL1, TNFAIP3, DDR1, TLR2, SERPINA11, SCGN, GMPR, TM6SF2, STAC, SLC25A25, RCAN2, TMEM217, TLCD4, AKAP1, CYP1A1, CKMT1A, SERPINB13, HIP1R, FRAT2, GAL, TRAP1, PPARA, ADGRG1, MMP7, CLDN6, ATP6V0A4, AHSG, LAMB3, SLPI, GLMP, KSR2, SLC4A11, SLC5A11, LNX1, ASB16, LIN7A, ABO, MTMR12, MAN2A2, OXTR, PPP1R1C, CHGA, ATP2A2, FNIP2, DUSP4, USP2, CFB, SLCO4C1, RPH3AL, DLG2, PPFIA1, OTUD7B, CA2, OCRL, EPS8L2, HKDC1, SERPINB7, TMED8, TCN1, ZFAND2A, GCNT3, ADCK2, CCL20, PRRG3, ATF7IP2, GDPGP1, CNGA1, CIST1, RAP1GAP, PRSS22, CRYGS, DPP4, ATP6V1C2, FASN, PRICKLE3, PIGR, RAPGEF2, ZBED2, GPLD1, MTUS1, POFUT2, CPLANE2, ITGA3, TMEM54, PINX1, VNN1, KRT17, IL17RA, CDH17, CANT1, IL10RA, NCLN, CCDC6, KCNK7, SLCO3A1, PLCL2, CA1, PYGB, CORO2A, SYT17, STK26, COL4A4, EPS8L3, BDH1, TBC1D5, PGA5, GJB2, MATK, ZNF750, TNFRSF18, ZC3H12A, UNC45B, SRC, BPNT2, DAG1, TUBB4A, MISP, OTUB2, NETO2, B4GALT5, TNFRSF6B, GZMB, STEAP3, SLC27A5, VEGFA, ABLIM2, SLC2A5, DDC, MPZL2, SLC9B2, RHBG, VNN2, FYB2, GDPD3, SPINK7, MYL3, GABRP, SIPA1L2, SCG3, VDR, TMEM40, SLC16A1, B3GALNT1, TRAK1, MERTK, DHCR24, XAF1, FAM167A, TMEM164, PKIA, OVOL1, CREG2, DENND2A, BCL2L15, ZFYVE19, RETREG1, NF2, CXCL17, CFTR, GCN1, SMAD3, IL6, GDA, MCCD1, USP43, HERC3, SLC52A3, PTPRR, MUC20, RAB7B, LYPD6B, MSTN, SULT2B1, KLK10, GALNT17, PSPH, PFKFB3, GPX3, UPK3BL1, ATP11B, OR51E1, ALDH5A1, SYTL1, LEAP2, GOLT1A, MAPKAPK3, MAP3K8, ARG2, ELF5, EPHA2, IKBKG, PARD6B, CMC1, NCDN, CRIM1, BAIAP2L2, EPS8L1, CALB1, SOWAHA, SOCS6, HCRTR1, POLH, HPSE, APOL3, PSME4, CPVL, EPB41L4B, PDE12, TAP1, IL20RB, DAPK2, FGFBP1, LYPD6, GYG2, FGF13, CHAD, MAP4K2, MBOAT7, SUSD6, MGAT4A, FAM3B, SLC16A5, ABCC3, AFDN, FOSL1, SLC5A8, SHROOM3, LGR5, PAQR5, CRYM, TNFSF15, NPPC, TLCD1, SLC5A5, TMEM178A, JMY, MAP2, EML2, DEDD2, PGAP6, TOMM40, ECE1, SREBF2, BCR, GDPD2, C1GALT1, CXCL8, STK17B, BCL3, PRR14L, LCK, ITGB6, KLK12, EXOC6, EFHD2, UPK1A

Column: 12864_2021_7712_MOESM4_ESM.xlsx-GLANDULAR_cells_GE-Gene_name
Caption: (Fig. 2A), 5672 genes were expressed by all three cell types. A total of 12**3**  Additional file 4: Table S3. List of genes specifically expressed by the three endometrial cell types
Genes (455): RNF168, GCC2, CFAP410, PPP2R3A, AK9, PRMT2, AFMID, PLAC8, RNF141, NAA16, DAW1, GPATCH3, PRELID3A, NXPE2, PROM1, CFAP126, ANKRD37, SERHL2, CFAP157, IFT70A, ABCC1, KBTBD6, TCEA3, CITED4, ANKS4B, IZUMO4, SCML1, RIBC1, ODAD4, ARHGEF39, DZANK1, PMM2, ARFGEF3, TBC1D30, TMPRSS2, TSC22D4, DYNLT4, RDH16, DRC2, ARMC3, RPGR, FHAD1, TMEM177, PPP1R36, RASSF6, IGSF11, MORN1, HDAC10, PXMP4, FAM161A, PDCL2, FLVCR1, MYORG, CXCR6, SMIM10, STK31, JARID2, CDC73, CFAP77, LRRC46, RIPK4, SNX25, EPB41L5, UBXN10, PRKAA2, ELAPOR1, ORAI1, GRAMD1C, KCTD9, BLTP3B, ENO4, HEXD, CCDC40, MCCC2, ZFYVE9, THNSL2, DOCK7, BTG4, TEX9, IGF1R, SAXO2, JMJD4, LCN15, USP19, TTR, STYXL1, FAM124B, TASP1, CELA1, DNAI4, MNS1, LRRC23, SEMA3E, MKX, DNALI1, TTC12, ODAD1, DNAAF11, ESR2, MGRN1, TIMM29, SLC25A14, SPAG8, OSCP1, SPEF1, POLM, CCDC126, SCYL3, FOXA2, ZNF582, LRRC36, ITGB4, DUS4L, DOLPP1, PLA2G2C, DSCC1, GIMAP7, NRCAM, B3GNT4, ATP2C2, CFAP144, FBP1, WIF1, ANKRD45, CSAD, ARMH1, ZNF367, SCRN1, RSPH9, DGKI, SPATA18, LRRC72, FEN1, RGS22, ARHGEF28, EHHADH, HDAC11, TARS3, SLC2A12, DYNLT5, ZBBX, FANK1, HEMK1, STK35, EFHB, PI4K2B, PPP1R9A, PTPN4, RSPH1, OGFOD2, TP53I3, LRG1, CHDH, TTLL9, TSSK3, FAM151B, RNASE10, FUZ, CREM, DHODH, SMPX, TRIM9, ABAT, VPS54, HSPA4L, ZBTB24, DPY19L4, RNF6, KRT10, PPP1R14D, ENKUR, RCAN3, CFAP45, DNAI3, BPIFA1, IFT54, KRT9, TSNAXIP1, D2HGDH, DRC3, FRYL, BCL7A, REPS2, SGK2, RALGPS1, AASDH, VIL1, PM20D1, PNMA1, ILDR1, SPDEF, CFAP100, CTNNBIP1, ATP6V1G3, PBX3, TIGD2, SLC67A2, UGT3A2, FARP2, TRIM11, ANKRD6, MICAL2, SUSD2, ZNF789, DEF8, ELOVL7, DLG5, GUCD1, ZNF76, PLEKHS1, APTX, TPD52L1, NME5, VMAC, ELP1, TEKT2, TMEM114, WDR31, ZNF23, FBXW4, FBXL12, MGAT4C, SLC35A3, LRIG1, TMCC3, CYTIP, LDLRAD1, MTHFD1L, DDX28, LNX2, B9D1, GALNT6, KLHDC10, TMEM267, SYT5, SLC1A4, FUT2, ZDHHC9, SLC7A8, GGT1, ACSM3, LRRC2, SPIRE1, ZBTB44, IHH, ACAD10, DYDC2, FICD, SLC45A2, CCDC78, GUCY1A1, RRAGD, PACRG, SMIM5, RSPH4A, ARAP2, KIF20B, ARFGEF1, KIT, CIMAP1B, AK7, PPM1K, CFAP52, CNNM3, TPK1, RSPH10B, TRMT9B, SH3GLB2, STMND1, NME9, DNAJC16, FMO2, LRRC38, SLC43A3, RNF180, CDKL4, UBXN2B, TMEM171, CLXN, IKZF2, SUPT7L, TEKT1, FAM216B, MYB, THADA, SIN3B, TLR4, ELL3, LLGL2, CD82, ASPG, PIK3C2A, MOK, AVL9, TMEM187, MBD1, SLC13A5, PIM2, ZBTB9, GCA, SEC14L3, STK39, ARMC2, PIP5K1B, DNAAF6, HOXA5, YJU2B, ARHGEF1, FAM216A, CCDC60, NFXL1, ARID1A, DRC9, NHLRC4, TOMM34, FOXJ1, NFE2L3, LHB, CCDC34, TSGA10, ZBTB48, IREB2, SLC39A9, ROPN1, CCDC146, MPP7, PPFIBP2, GJB1, TPCN1, VWA8, SLC12A7, AKAP14, RANBP17, LMAN1L, CCDC181, FAM81B, ADCY6, RNASE11, SAXO4, ACP3, PLCH1, TCEANC, SVOPL, SLC38A11, CTNND1, DSN1, ASTE1, RIBC2, DNAI1, PAX2, ENTREP1, PIH1D2, SLC36A2, DRC11, ANKIB1, FBXO15, TMEM212, LFNG, SORL1, RNF128, GRIA3, ZNF350, ANKRD26, PRKAA1, MORN5, MGME1, THTPA, OCA2, DNAJB13, DYDC1, KATNB1, ANKRD42, NUP153, SLC17A9, EME2, DCDC2B, RSPH14, CATIP, SNAP91, PDE3B, NEIL2, TMEM186, NHSL1, SLC48A1, ITGA2, SNTN, PPP1R13L, RFFL, DNAAF4, CFAP73, ANKRD66, DACT2, FBXW9, ACACA, SMARCA4, CIBAR2, CCDC39, TMEM44, SHTN1, CDC14A, RPRD1A, SPAG6, NUAK2, HPN, LRRC34, DCAF17, ATG14, RNF32, FERMT1, PDPK1, WIPF3, MAP9, DNAAF1, VWA3B, RBM38, CA9, DNAI2, CDK8, GJB4, ECT2L, TTC39C, CFAP299, OXLD1, TM6SF1, CCSER1, ATP8A1, ADCK1, CHEK2, CFAP263, CLEC4E, SMIM19, DIRAS3, TRIM68, DRC1, CACUL1, PKP2, STK33, ERICH2, ACYP2, TP53I11, HSD17B13, TBC1D8, ROPN1L, NSUN7, HHLA2, F5, VOPP1, TSPAN19, ADGB, ZMYND12, CCDC190, DNAI7, TMEM232, PLEKHF2, NAPG

Column: 12864_2021_7712_MOESM4_ESM.xlsx-STROMAL_cells_ST-Gene_name
Caption: (Fig. 2A), 5672 genes were expressed by all three cell types. A total of 12**3**  Additional file 4: Table S3. List of genes specifically expressed by the three endometrial cell types
Genes (1071): MARVELD1, KCNMA1, RAMP1, S100A8, PDE4D, DNAJC18, MACF1, PHTF2, APBB2, PIAS3, TNS1, PTPN13, RAB8B, CD68, MYH11, ACCS, NCAM1, TFDP2, IRAG1, NRP1, HEYL, NXPE4, CP, PSTK, WT1, ARHGAP10, TGFBI, LRP1, SOSTDC1, MYL6B, KLHL20, CHPF, TSC2, CERCAM, CDC7, CPT1C, STAT5A, TUBG2, DCPS, COL6A1, CD247, PTK2, VWF, PIR, TSC22D2, NNAT, EXTL1, ZNF239, CIDEA, P2RY1, RFXAP, SSBP4, CEP57L1, TAFA5, NDN, GJA5, MFHAS1, RASSF2, BCL6B, NTN1, SLIT3, RASAL2, HSF4, GNGT2, DENND4A, LRRC8B, TSHZ1, PARP16, AMT, MLH1, TANC1, MAN1C1, ZFP36L2, SMO, CRISPLD1, RHOJ, NEXN, RFXANK, CALHM2, SF3A2, HVCN1, PROZ, CCDC88A, CCNE2, ZNF569, AFF1, ARSG, PHF1, EHMT2, DZIP1, PCDH9, BICC1, CCNYL1, IRAK2, PACSIN3, WNT2B, ARSB, PARVB, PTPRB, NKIRAS1, GTPBP1, LAMA2, EID2, SYT9, GALNT2, CAMK4, GRINA, UVRAG, ADGRD1, HCFC2, NUP160, ELOVL5, CASP8AP2, PORCN, CTPS1, ANGPT4, FNDC1, GBP5, DRAM1, SPOPL, PTPRU, OXT, FBN1, COLGALT1, TMEM240, CBR3, COL6A3, WNT2, ZFP82, FEZ1, MON1A, TSPAN11, DRG2, KANK3, PFKM, FHIP2A, FAM53C, RALYL, KIAA0586, VASH1, CCL11, TAOK1, GNA13, WDR76, TGFBR2, PFKP, TMEM204, TNS3, SDC1, COL9A3, COL12A1, KBTBD7, DCBLD2, OLFM2, ACKR1, FZD4, NR1D2, SOCS1, SVIL, PLSCR3, ADAMTSL5, PWWP3B, LACTB, CEP19, CD93, NPR2, KCTD13, IFT56, OSMR, MIER2, FNBP1, TBC1D31, PPARG, RUNX1T1, NFYA, RAB11FIP2, GPR161, ZNF276, STIMATE, ETS1, NRARP, RASIP1, IFNAR2, PKP4, RHNO1, SLC38A5, MMRN2, B4GALNT1, SOS1, LARP6, DYNC1H1, TSHZ3, RTP4, APCDD1, MYCT1, IFIH1, SIPA1, RNASET2, ART3, CHRM2, CYP4V2, SCD5, HAND2, EPB41, SELENON, RILPL1, ARMH4, SYT11, INKA1, ABCA1, PARP11, HAUS5, GPR173, CEP83, DPYSL2, WNT16, DDAH1, ZNF354C, BCL2, RAB33B, THBS1, TOX, ENHO, ISYNA1, RASL10B, CLEC1A, POGZ, ZEB1, POSTN, ARHGAP28, ITPKC, ENO3, GPR137, AJUBA, EGFLAM, EEIG2, MYCBP2, ADAMTS19, HAUS6, DGKE, ERICH1, CNTLN, RASA2, E4F1, TCAP, DAPP1, MAOA, HOXD10, RALGAPA1, SYDE1, SUN2, TUSC1, GRAMD1A, SLC25A3, VCAN, AXL, METAP1D, PIP4P2, MYH10, RASL12, KLF7, MRGPRF, TFAP2C, ZEB2, PARP10, GPR63, CHODL, PCDHGA8, CCN6, PRELP, LRRC17, RGN, NAGLU, DMPK, STAG1, PRDM1, YTHDC2, SCHIP1, CAST, SNRK, GLS, PPP1R42, RERG, SOX18, FOXS1, RGMB, NCALD, EXTL2, LIMS2, KLHL22, GHR, CAMK2D, MFAP3, CLMP, CDADC1, SUPT3H, PPP1R3C, ETV2, UBA7, DAXX, CERT1, FAM171A1, GPSM1, IFITM5, ASPH, FGL2, MAP1B, SLC22A17, PMS1, ZNHIT6, FAM110D, R3HCC1L, MMP14, SELP, THAP8, NADK2, RPP38, ABHD18, VCAM1, TNFRSF11B, TRMT13, METTL24, LOX, ITGA1, C1QTNF5, ZNF346, COL23A1, TAF9B, SPACA6, PDXP, PHF21A, HOXA11, REST, RHBDF1, SEMA5A, PLCD4, JAG1, RGL1, WASF2, ITSN1, TMEM37, RND2, SHOX2, APH1B, HAPLN3, SERPINI1, SMYD5, TBX3, SH3GL2, ANGPTL1, GJA4, TBCK, ACVR2A, KCNE4, DACT1, ST6GALNAC4, DENND2B, AHI1, EPB41L1, PRDM4, FBXL22, ZNF512, POMK, INKA2, PMS2, TBL3, PID1, RBM24, GALNT10, NAALAD2, PDE1A, TEK, PDCD1, NPY1R, GPATCH4, PLEKHA3, NDNF, LAMC1, COL16A1, GXYLT2, ABL1, ERC2, ENTPD1, PALM2AKAP2, LOXL3, DOCK11, IL1RAP, PDLIM3, INVS, DHX30, PLD1, CSGALNACT1, PPP1R10, ARHGAP6, RASD2, NR2F2, GFRA4, JDP2, CMSS1, PRUNE1, SNAI1, RPUSD2, PPFIBP1, IQCC, CRABP2, FOXN2, AOC3, LRP6, SLC16A14, PDE5A, CNRIP1, C5AR2, MAPK12, NFKB1, FCGR3A, TRIM44, CPNE2, ANXA9, TMEM121, GFPT2, ENPP6, FMOD, PRICKLE1, SGCG, SLC38A4, TTYH3, GTPBP3, IFI44, TMEM45A, TMEM140, TNFRSF19, KLK15, ARNT2, CCDC86, DAAM1, ALDH1A3, CYB5R2, MAP3K4, FILIP1, CD276, SPINT3, GHDC, HOXA10, CAVIN1, PLN, KLHL7, NUP42, ELK3, SORBS3, GULP1, ABI2, ADAM23, AMPH, ACADL, KITLG, RERGL, CIZ1, PROCR, PDLIM2, CRPPA, TIMELESS, AKAP12, TMEM35B, GDAP2, FRMD6, CD248, PRKACB, CAMK2N1, KAT2A, BARX1, DAPK3, FADS3, AMOT, RAB3IL1, SAPCD1, EGFR, ERG, TMEM158, RRP9, PHLDB3, RHBDL1, TNFRSF10D, SLC35E1, NFKBIE, IL33, MIPOL1, SSPN, CHRNA3, BACE1, TMEM250, FOXO1, ADRA2B, BCL6, MAN1A2, SFXN3, PSD3, ARHGEF6, TBC1D1, PLCD1, BNC2, TRIP6, PHACTR4, ACTA2, IER5L, THUMPD2, TNRC6A, PLXDC1, ZNF667, DLC1, COL5A2, KAT6B, CLIP1, CEP162, CYTH3, ANTXR1, CSKMT, HOMER3, DUSP2, CDH3, CORO2B, EDNRA, METRN, NUP133, LHFPL2, F10, NAAA, TMEM200A, P2RY14, CREB5, EZH1, MYEF2, MID1, COL6A2, DACT3, NHERF2, MEF2C, SYTL2, MSRB3, GAS1, CD44, ARHGEF12, HYAL2, P3H2, CMPK2, SHPRH, SV2B, ZNF574, EGR3, PLD2, ANGPTL4, NCOA7, MAFK, PKDCC, TXLNA, ANGPT2, CPED1, PJA1, USPL1, TFPT, LOXL1, PRKD1, PLSCR4, TRIM47, TAOK3, TRAK2, RPL27A, SRSF12, ABCB7, ZCWPW1, PLPPR1, GCNT1, NABP1, EVA1B, FKBPL, MAGED4B, SORBS2, RGS11, LAMB2, TSLIG3C, TLE4, CDH13, MEIS2, ZNF618, NECTIN3, LAMA4, TNXB, ZNF711, CHRNA2, GALNT16, CD27, ABHD8, WNT6, DIPK1B, SYT1, ALDOC, LMBR1, ARHGEF3, QRFPR, PDE2A, CCNF, SCAF8, AARSD1, RGS3, COL4A2, AMOTL2, PTH1R, NPEPL1, SLC1A5, ARMCX2, FLNA, ITM2C, CA4, IKZF5, PER1, VEGFD, ZNF449, ADAMTS5, QPCT, LTBP4, RGS16, ZFP69, MYC, FOXF1, PPP1R1A, GTF3C3, NRG2, ZNF623, IFI44L, THRA, MFNG, IFRD2, FAM20A, MLKL, PHF13, CPOX, ADGRE5, LAYN, APOBEC3H, FBXO28, SLC38A9, VWA5A, GZMK, ORC5, NR2C1, CREB1, ANO4, NSL1, ITPR1, HTRA3, CHST14, PTPRS, ME3, ZHX1, PDP1, NGF, FEM1C, STX4, AP5Z1, RECK, KCTD12, FAM13B, TGFB1I1, LRRC8A, HERC6, KIRREL1, ZNFX1, CALHM5, ALDH3B1, SIX1, TTC21B, TRPV2, CYSLTR2, DBN1, NR2F1, LXN, NID1, FGF1, RASA3, PDSS2, TPBG, GPAT3, MAN1A1, TRAM2, RBMS3, PI15, ANXA6, CADM3, C2CD4B, TYK2, DES, SLC25A37, DNM3, PRDM8, DENND5A, PHETA2, SLC25A32, GNA14, RARB, FHL3, FYCO1, RFTN2, EMILIN1, LTBP1, SIGLEC10, VSTM1, DDX49, SLC41A2, PER2, LYNX1, SCMH1, UTP15, CHST1, CCN4, NOL3, DUSP7, TBC1D9B, FOLR2, ARHGAP29, NPY, HDAC5, RBM8A, IFIT1, CDC42EP1, SLC19A3, TUBGCP3, FAIM2, PTGIS, PEAR1, NISCH, CPQ, TBX2, CDKN1B, ZDHHC2, ST3GAL3, METTL25B, ASPN, TMEM200B, FLOT2, ARMCX1, NES, LHFPL3, TWIST1, RNF145, FOSL2, PXDC1, CHST2, P3H3, POGLUT1, COL5A1, ELMO1, SMTN, BICD2, STRA6, IGF2, CD53, KDM4B, MMP19, ATG10, ADAM33, TRPC4, ZBED8, SFXN1, XDH, MEAK7, C1QTNF7, DPY19L1, CD34, RBM43, ITGBL1, SGCD, EXT1, LRRN1, CENPL, FKBP10, KIF1C, DIO2, STBD1, TLCD5, ZNF133, NUP155, KCNMB1, IGF1, TCF21, TNC, PI4KB, EFEMP2, MPHOSPH9, CAMKMT, PTGFRN, DNM1, MTMR9, ENOX1, USP18, CRHBP, CASK, MOXD1, SRF, FLT1, SEC23A, EHD2, C1R, TEX11, NRIP2, ROBO2, SKIC2, ABCG2, TMEM65, CRY2, TWIST2, RAD51C, LAMC3, EOGT, ADAMTS9, FOXL2, CHSY1, DIPK1A, MOB1B, CASP4, CEP89, FSTL3, PLAGL1, ROBO4, NCR3, COX4I2, IL17B, IFT80, COCH, FRMD3, HSPG2, LTC4S, ZC3H8, TRIO, PHYKPL, POFUT4, BHMT2, CHRDL2, LOXL2, DCUN1D4, OTUD1, PDE7B, AIFM3, TMEM59L, MCAM, FLI1, MARCHF8, RUFY3, CCDC8, FAM133A, HLF, CAMKK2, JAM3, ZNF500, GNG2, CPA6, ZNF470, PAOX, HSPB2, SLC25A51, TCFL5, CHD1, BGN, PRKRA, HOPX, ENO2, SIRPA, NR0B1, NID2, TIPE1, PLPPR5, DDX59, MCM2, EHBP1, CPSF1, EPB41L2, CERS4, CREB3L2, CCRL2, TMEM38A, POLK, SNX7, DTWD2, TAMALIN, GPRC5B, ADRA2A, IL12A, COXFA4L2, ITGA8, PDE9A, TIPE3, TMEM25, APBB1, SCLY, CD8B, EDN1, EPSTI1, HOXD11, SHROOM1, MAP3K7CL, GOSR2, PTPRCAP, ST7, SCARF2, MEIS3, RPS6KB2, FNDC4, EPHA7, LLGL1, SULF1, OGFR, P4HA1, SENP1, ABCD4, CPLANE1, HIP1, BRMS1L, IRF9, RALGPS2, USP28, SCUBE2, DOK1, SIMC1, H2BC21, TMOD1, GNA12, CIART, CHST7, MRAP2, MEST, CHST12, MZB1, LRRC8C, ADAM12, SLC41A1, GALT, SLC35D4, NAT14, FXYD6, GSDMD, SMAD7, DNAJB2, SMARCD3, ZNF175, CSGALNACT2, AGAP3, TMEM255A, ARL5B, KLHL15, XPC, PDGFRB, TMEM26, LZTS2, TPP2, SHE, FBXW7, EGFL8, HELQ, TCF7L2, PKD2, KLHDC8B, OLFML2B, ADAMTS4, SBF2, PDSS1, SLC8A1, HEATR3, PTMS, ANGPTL2, PTGER3, SYNC, MEDAG, TMEM237, USP34, PCSK5, CEP170, PLEKHO2, GRK6, HCST, DCLRE1A, NECAB3, PDZRN3, DHX16, ABHD5, CDC42BPA, HOXD9, VEGFC, CA5B, GLT8D2, TRPS1, RPRM, ZNF583, ITIH4, HHEX, PBX1, TLR3, ADPRM, THOC5, DMGDH, RASSF8, BMAL1, ZNF394, CA11, PDGFD, SCRN2, NDRG1, EGR2, AFF2, LSP1, OSR1, FGF12, GPC6, EXO5, USF2, NOP14, DFFB, NEURL1B, PI4K2A, ERICH5, CLN6, CDH5, IFIT3, KERA, PRDM5, COL15A1, DAB2, BTAF1, KLHL8, EDNRB, RSPO3, GRAP, PAK3, FLNC, ARC, FBLN2, FBXL6, ADGRL4, SCARB1, BCHE, VSIR, SUSD5, HIRIP3, EIF4G3, EMC1, CLIP3, GPNMB, POT1, ANKH, KDM4A, TREM2, KCNIP4, BRD3, CREBBP, ANKRD13C, GJC1, MED23, EML1, CSRNP2, MCM4, SCARA3, SULT1B1, SYNPO2, RAI14, TMEM161A, MEX3C, USP37, PLOD2, SFRP1, SEMA3A, NPR3, MAP7D3, ZYG11B, FN1

Column: 12864_2021_7712_MOESM6_ESM.xlsx-TS4_PCA_dim1_0_p0_01-Gene_name
Caption: second dimension relates to differences of expression between GE and LE cells. Supplementary table (Table_S**5**)  Additional file 6: Table S5. List of genes expressed by endometrial cells according to the first two dimensions of the Principal Component Analysis
Genes (117): SH3BGR, ARHGAP10, SMTN, FAP, COL3A1, TAGLN, HSD11B2, MYOC, THBS4, IGFBP2, CLDN5, CDH11, TGM2, EGR1, RASL11A, CNN1, TPM2, P4HA3, RGS2, MRGPRF, C1R, STRA6, LOXL2, RND3, MAMDC2, ITIH4, TNXB, ADAM23, OSR2, DKK1, COL1A2, THBS1, SNAI2, CRISPLD1, SGCG, SERPINE2, WT1, PCDH9, RYR2, SERPINE1, NPR3, MYLK, GPNMB, MYH11, LRRN1, CCN1, IGF1, ACKR1, SERPING1, KCNMA1, ECM2, NTRK2, MAOB, SYNPO2, CXCL12, TUBB6, CITED2, SCARA5, SFRP1, MFAP4, ADAMTS1, KERA, MUSTN1, COL6A3, MMP19, KLK1, TNC, PARM1, TNFRSF11B, TGFBR3, PGM5, ADAMDEC1, FNDC1, GJA1, FST, FMOD, F10, OGN, SULF1, CDH13, COL5A2, FHL1, SCUBE2, DES, PENK, GEM, CCN3, NDRG4, COL1A1, RND1, MFAP5, THY1, MXRA5, RORB, CCL2, TNMD, PTX3, PTN, HOXA10, EGR2, PRELP, SMOC2, OLFML3, RRAD, ISLR, SLC2A3, APOLD1, DCN, FOS, FOSB, PDLIM3, C1S, ACTG2, ACTA2, RASD2, CCDC80, PODN

Column: 12864_2021_7712_MOESM6_ESM.xlsx-TS5_PCA_dim1_0_p0_01-Gene_name
Genes (202): BAIAP2L2, OCLN, MS4A8, SERPINA11, UGT1A1, TDRKH, SMPDL3B, SLPI, CYP39A1, SLC7A4, CYP51A1, PEBP4, MMP7, TMEM144, LY6G6C, SLC27A6, SLC5A8, FGF9, CKMT1A, BSPRY, CRYM, PLLP, NRCAM, ANXA8L1, CCNB1, EMB, SLC34A2, HKDC1, SLC13A5, CRIPTO, MYO5B, CST6, ERG28, EHF, ELMO3, FADS2, PLCH1, MAL2, IL6R, ACMSD, CCNA1, ENPP3, AZGP1, PSAT1, TACR3, MYL3, RIBC2, SLC22A16, ELAPOR1, CLDN3, PIP, DNAH7, RORC, CLDN7, AP1M2, STX19, MEP1B, SLC5A11, SDR16C5, PLA2G4A, UNC45B, LAMC2, GRB7, MSX1, NPL, FUT6, PKHD1, TMEM171, ERBB3, BCAT1, HNF1B, SEMA4B, BAIAP2L1, MCOLN2, SPAG6, SEL1L3, WFDC2, MCOLN3, TMEM100, MT1E, ADAM28, CDH17, MLPH, STYK1, CHGA, AKR1B1, LRATD1, KDF1, PDZK1, KGD4, LRRC23, RTP3, GPT2, TACSTD2, S100A2, RAB25, KSR2, ATP13A5, ZNF750, B4GALNT2, KLF5, NPNT, KRT19, MATK, SLC39A2, MUC1, MSTN, CDH16, RAB3B, GSTA1, SYNE4, HECW1, ROPN1, OVOL1, IRF6, BLNK, ATP13A4, FAM3B, EPCAM, FOLR3, ELOVL2, ESR2, ELF3, PTGS2, CGN, GSTA2, RNF183, TMEM213, SLC5A1, TMEM217, CXADR, CAPSL, PRR15L, CWH43, KRT9, ASGR2, TSPAN1, CLDN4, ENPP5, MAPK13, DSP, ACSS1, WWC1, LPAR3, PERP, ST14, CDH1, KRT7, GRP, PHGDH, ITGB6, GCNT2, PROM2, SH3RF2, KRT8, LGR5, SFTA2, F2RL1, ATP6V0A4, ST8SIA5, RBM47, CDCA7, LRAT, SLC27A2, TMEM45B, RHBDL2, CLDN8, RHPN2, SLC1A1, AGR2, LTF, LRP2, VWA3B, FAM3D, LAD1, ENPP4, TMEM125, GDPD2, AKR1C4, SPINT1, IGSF5, MAP2, SLC23A1, DLX6, VGLL1, DSG2, MAP7, PDZK1IP1, CA8, SLC44A4, KRTCAP3, USP43, KRT18, MUC13, CD48, S100G, ANKRD22, FOLR1, CFTR, PRSS22, SLC44A3, TJP3

Column: 12864_2021_7712_MOESM6_ESM.xlsx-TS6_PCA_dim2_0_p0_01-Gene_name
Genes (76): CST6, CFTR, NR4A3, CYP26A1, ITIH4, ERG28, GPLD1, SFRP4, TACSTD2, HKDC1, CFB, SLC5A8, LAMB3, SMPDL3B, CDH17, TINAGL1, OXTR, KRT17, VGLL1, HSD11B1, TNC, FST, IGFBP1, NPPC, SLC39A2, RCAN1, GALNT17, GDA, CRYM, BHLHE40, PSPH, CA2, IGFBP2, PTGS2, ATP6V0A4, ABO, BACE2, PRSS22, A2M, SCG3, BAIAP2L2, LCAT, MYL3, TNFRSF12A, FAM3B, CD48, FUT6, OVOL1, CKMT1A, UPK3BL1, SLPI, UNC45B, KCNK7, TMEM213, GDPD2, VNN2, SLC4A11, MUC20, LY6G6C, FGF9, HCRTR1, MATK, CALB1, CLDN4, FGFBP1, AHSG, SLC5A11, LYPD6B, NPNT, FABP3, CDH16, GPRC5A, NR4A1, EMB, CHGA, STYK1

Column: 12864_2021_7712_MOESM6_ESM.xlsx-TS7_PCA_dim2_0_p0_01-Gene_name
Genes (102): ASPG, CCDC146, KRT9, WIF1, HSD17B13, SPAG17, GM2A, SDR16C5, DRC1, VWA3B, DNAI3, CFAP57, CCNB1, CPN1, LRRIQ1, PLA2G10, TMEM144, LRP2, FAM81B, TPD52L1, CRIPTO, LDLRAD1, VIL1, BPIFB1, GATM, CFAP144, LRRC23, FAM216B, SV2B, LRAT, NPL, PIP, RSPH4A, DGKI, NXPE2, DNAH5, SLC27A6, ROPN1L, CFAP263, SLC15A2, DNAI1, SERPINE2, CREB3L4, S100B, IHH, MYOC, NME9, ARMC3, SAXO4, SLC13A5, SLC38A11, DRC2, DNAH9, ESR2, SPAG6, TSPAN19, RIBC1, RDH16, CIBAR2, AGT, SLC28A3, DAW1, HPGD, MCOLN2, PRR15L, CLDN8, DRC3, LRRC46, HSPB8, ACMSD, PRSS16, ADAMDEC1, GRIA3, RIBC2, UBXN10, DCDC2B, CLDN10, NDRG4, ACSM3, GJB5, ZBBX, TMPRSS2, PCP4L1, SLC36A2, DYDC2, CD24, SPDEF, AK7, NRCAM, KGD4, ELAPOR1, CAPS, SUSD2, CFAP52, ROPN1, HOATZ, MCOLN3, F5, MGP, CFAP45, MKX, MGAT4C
